Paper: PMC3496140
Gene lists read by software from the paper's tables and supplementary files (Rummagene). Names were converted to human gene symbols, whatever the organism studied; row order is not kept.

Column: bcr3107.nxml--Symbol
Caption: In the initial screen, 85 of the 69**1**  Partial list of the active kinases identified in the siRNA library screenCDC2CDC2L1CHEK1CSNK2A2DGUOKGCKIHPK1IRAK1LOC392265MAP3K4MAPK8IP3PDGFRAPFKFB2PFTK1PHKG2PI4K2BPIK3C2GPIK4CBPKIGPLAUPLK1PRKCDPRKD2RPS6KA2SKP2TTKUCK1VRK2
Genes (26): GCK PKIG PIK3C2G UCK1 PDGFRA MAPK8IP3 CSNK2A2 CDK11B PRKCD PRKD2 VRK2 PFKFB2 PI4K2B TTK CHEK1 PI4KB IP6K1 IRAK1 PLAU CDK14 MAP3K4 PLK1 PHKG2 DGUOK SKP2 RPS6KA2
